Paper: PMC10322691 (part 1 of 3)
Gene lists read by software from the paper's tables and supplementary files (Rummagene). Names were converted to human gene symbols, whatever the organism studied; row order is not kept.

Column: jciinsight-8-167744-s107.xlsx-Table_S4_ProteinAtlas_GTEx-Gene_Name
Caption: Supplemental tables 1-26
Genes (15): ASXL1, ASXL2, ASXL3, CD248, COL6A2, EVC, EVC2, FAAH, GREM2, GRIK5, KCNQ5, OTUD7A, PELI2, PSMA8, VANGL2

Column: jciinsight-8-167744-s107.xlsx-Table_S11_Fibro_DEG-hgnc_id
Caption: Supplemental tables 1-26
Genes (140): ABCC9, ADAMTSL1, AKR1B10, ALDH1A2, ALX4, AMPH, ANGPTL4, ANO2, APBA2, APOL1, BAIAP2L2, CACNA1D, CAND2, CARD6, CCDC158, CCN5, CD200R1, CDKL2, CHRM3, CLMN, CLSTN2, CLU, CNTN4, CNTN6, COCH, COMP, CPNE7, CRISPLD1, DAND5, DCAF12L2, DUOX2, EBF4, EDA, EFNB3, EMID1, EPS8L2, ETNK2, FNDC10, FRRS1L, GALNT6, GLYATL2, GNAO1, GREM2, GRID1, GRIK5, GRIP1, GUCY1A2, HSPA12B, IFI27, IGDCC4, IGF2, IGFBP2, IGSF3, IL4R, IL7, INPP5J, KALRN, KCNIP1, KCNJ8, KCNMB4, KCNQ5, KCNT2, LAMC1, LGALSL, LPAR4, LPXN, LRATD2, LRFN1, LUZP2, MAP3K9, MARK1, MGAT4A, MMP13, MYOZ3, NDUFS8, NEDD4L, NEFH, NINJ2, NPDC1, NSUN7, OTUD7A, PABPC4L, PAK3, PAPLN, PARP3, PCOLCE2, PCYT1B, PDE8B, PELI2, PIEZO2, PLA2G4C, PLBD1, PM20D2, PNMA6A, PPM1E, PPP1R9A, PPP2R2B, PRDM11, PRXL2A, PTP4A3, PTPN3, PTPRD, PURG, RAB11FIP1, RANBP17, RBP1, RBPMS2, RGS9, ROBO3, SCN1A, SEMA4G, SEMA6B, SEPTIN4, SGCA, SHC2, SIRPA, SLC2A5, SLC4A8, SMIM10L2B, SNAP25, SOCS2, STMN2, TAS2R19, TDRP, TLR4, TMEM108, TNFSF18, TNMD, TRO, TSPAN18, TTC39A, UGT3A2, VANGL2, VASH2, WNK3, XKR6, ZFHX3, ZNF185, ZNF467, ZNF853

Column: jciinsight-8-167744-s107.xlsx-Table_S11_Fibro_DEG-gene_name
Caption: Supplemental tables 1-26
Genes (139): ABCC9, ADAMTSL1, AKR1B10, ALDH1A2, ALX4, AMPH, ANGPTL4, ANO2, APBA2, APOL1, BAIAP2L2, CACNA1D, CAND2, CARD6, CCDC158, CCN5, CD200R1, CDKL2, CHRM3, CLMN, CLSTN2, CLU, CNTN4, CNTN6, COCH, COMP, CPNE7, CRISPLD1, DAND5, DCAF12L2, DUOX2, EBF4, EDA, EFNB3, EMID1, EPS8L2, ETNK2, FNDC10, FRRS1L, GALNT6, GLYATL2, GNAO1, GREM2, GRID1, GRIK5, GRIP1, GUCY1A2, HSPA12B, IFI27, IGDCC4, IGF2, IGFBP2, IGSF3, IL4R, IL7, INPP5J, KALRN, KCNIP1, KCNJ8, KCNMB4, KCNQ5, KCNT2, LAMC1, LGALSL, LPAR4, LPXN, LRATD2, LRFN1, LUZP2, MAP3K9, MARK1, MGAT4A, MMP13, MYOZ3, NDUFS8, NEDD4L, NEFH, NINJ2, NPDC1, NSUN7, OTUD7A, PABPC4L, PAK3, PAPLN, PARP3, PCOLCE2, PCYT1B, PDE8B, PELI2, PIEZO2, PLA2G4C, PLBD1, PM20D2, PNMA6A, PPM1E, PPP1R9A, PPP2R2B, PRDM11, PRXL2A, PTP4A3, PTPN3, PTPRD, PURG, RAB11FIP1, RANBP17, RBP1, RBPMS2, RGS9, ROBO3, SCN1A, SEMA4G, SEMA6B, SGCA, SHC2, SIRPA, SLC2A5, SLC4A8, SMIM10L2B, SNAP25, SOCS2, STMN2, TAS2R19, TDRP, TLR4, TMEM108, TNFSF18, TNMD, TRO, TSPAN18, TTC39A, UGT3A2, VANGL2, VASH2, WNK3, XKR6, ZFHX3, ZNF185, ZNF467, ZNF853

Column: jciinsight-8-167744-s107.xlsx-Table_S12_Blood_DEG-hgnc_id
Caption: Supplemental tables 1-26
Genes (1426): AAAS, AAR2, ABHD12B, ABHD14B, ABI2, ABLIM1, ABTB3, ACADS, ACHE, ACKR3, ACOX1, ACP3, ACP4, ACSL1, ACTL10, ACVR2B, ADA, ADAM11, ADAM23, ADAM28, ADAMTS1, ADAMTS10, ADAMTSL2, ADAT2, ADD2, ADGRA3, ADGRE2, ADGRF3, ADM, ADRB2, AEBP1, AFAP1L1, AFDN, AFF1, AGAP1, AGBL5, AGMAT, AGO4, AGRN, AJAP1, AJUBA, AK5, AKAP1, AKIP1, AKIRIN2, AKR1B1, ALDH5A1, ALDH7A1, ALDOC, ALG1, ALG3, ALOX15B, ALPK1, ALPL, ALS2CL, AMIGO1, AMIGO2, AMN, ANGEL1, ANKHD1, ANKRD13A, ANKRD22, ANKRD55, ANKS3, ANKS6, ANP32B, ANTXR2, ANXA2R, AP1G1, APAF1, APBA2, APBB1, APCDD1, APOBEC3H, APOL2, AQP9, AR, ARHGAP19, ARHGAP21, ARHGAP24, ARHGAP25, ARHGAP26, ARHGAP32, ARHGEF4, ARID3A, ARL10, ARL11, ARL2, ARMC9, ARMCX1, ARMCX2, ARMH1, ARPC2, ARPC5, ASAP3, ASCL5, ASIC1, ATF6, ATG16L2, ATG9B, ATIC, ATN1, ATP10A, ATP1A1, ATP5MC1, ATP6V0E2, ATP6V1A, ATP6V1B2, ATP6V1E2, ATP8A2, ATXN1, AXIN2, B3GALT2, B3GNT5, B3GNT9, B4GALT5, B4GAT1, BACH1, BACH2, BAG3, BASP1, BCAS1, BCAS4, BCAT2, BCCIP, BCL10, BCL11B, BCL3, BCL7A, BCL9, BCL9L, BCS1L, BEX3, BEX4, BHLHE40, BICD2, BID, BIVM, BMERB1, BMP1, BOLL, BRWD3, BST1, BTNL8, BZW2, C16orf89, C19orf38, C1QTNF6, C1QTNF7, C20orf204, C22orf15, C3orf52, C5AR1, C5AR2, C9orf50, CA11, CA4, CA6, CACHD1, CACNA1C, CACNA1E, CACNA1H, CACUL1, CAMK4, CAMKK2, CAMSAP2, CAND2, CAPN5, CAPS2, CARD6, CARMIL1, CARMIL2, CARNS1, CATSPERT, CBR1, CBX2, CC2D2A, CC2D2B, CCDC106, CCDC127, CCDC136, CCN3, CCNI2, CCR7, CCR9, CCSER1, CCT3, CD248, CD27, CD274, CD28, CD3E, CD3G, CD40LG, CD5, CD58, CD6, CD7, CD8A, CD8B, CD8B2, CDC42BPG, CDH2, CDH24, CDHR1, CDHR3, CDK14, CDK18, CDK19, CDK2, CDK20, CDON, CEACAM3, CEBPB, CELF2, CELSR2, CELSR3, CENPV, CEP19, CEP41, CEP43, CEP72, CERS6, CFAP20, CFAP46, CFAP58, CFH, CHI3L2, CHMP7, CHN1, CHN2, CHRNB1, CHST14, CIAPIN1, CKLF, CLDN7, CLDN9, CLEC1A, CLEC4E, CLEC4G, CLEC7A, CLIC1, CLIP3, CLNK, CMTM1, CMTM2, CMTM6, CMTM7, CMTM8, CNEP1R1, CNKSR2, CNN3, CNPY2, CNPY4, CNR1, CNRIP1, COL6A1, COL6A2, COL6A3, CPAMD8, CPD, CPEB2, CPED1, CPQ, CR2, CREB5, CRELD1, CRISPLD2, CRK, CRMP1, CRTAM, CRTC3, CRY2, CRYBG1, CRYGN, CSDC2, CSNK1E, CST7, CTBP2, CTPS1, CTPS2, CTSC, CTSS, CXCL1, CXCL16, CXCL8, CXCR1, CXCR2, CXorf38, CYB5R2, CYB5R4, CYP26C1, CYP2J2, CYP4F2, CYRIA, CYRIB, CYSTM1, CYTH4, DAAM2, DAB1, DAGLA, DAPP1, DBH, DBN1, DBNDD1, DBP, DCHS1, DCTD, DDI1, DDR1, DDX31, DDX51, DDX56, DEAF1, DENND10, DENND2D, DENND3, DEPDC7, DGAT2, DHCR7, DHRS3, DHRS7, DHX30, DIRAS1, DKK3, DLL1, DMXL2, DNAH17, DNAH6, DNAI3, DNAJA4, DNAJB1, DNAJC16, DNAJC18, DNMT3A, DNPH1, DNTT, DOCK5, DOCK8, DOCK9, DOK3, DOLPP1, DPPA4, DPYD, DRC11, DSCAML1, DSE, DSEL, DTNB, DTX1, DTX3, DUSP2, DYRK2, DYSF, EARS2, ECRG4, EDAR, EEF1A2, EEF2KMT, EEIG1, EFCAB11, EFCC1, EFHD1, EFHD2, EFNA1, EFNB1, EFR3B, EGLN1, EGR1, EIF2B3, EIF4E3, EIF4G3, ELFN2, ELOVL5, EMC1, EME1, EML6, ENG, ENPP2, ENTPD1, ENTPD2, ENTPD6, ENTREP2, EPB41L2, EPHA1, EPHA4, EPHB1, EPHB3, EPHB6, EPHX2, EPPK1, EPS15, ERBB3, ETS1, EVC, EVC2, EVI5, EVL, EVPL, EXOSC2, EXTL1, F5, FAAH, FAHD2A, FAM117B, FAM171A1, FAM171A2, FAM177B, FAM178B, FAM20A, FAM3A, FAM89A, FBLN2, FBLN7, FBXL13, FBXL5, FBXO25, FCAR, FCGBP, FCGR1A, FCGR2A, FCGR3A, FCGR3B, FCMR, FFAR2, FGD4, FGFR1, FHAD1, FHIP2A, FHIT, FHL1, FITM2, FKBP4, FLNB, FMNL3, FNDC3B, FNIP1, FOXO1, FOXO3B, FPR1, FPR2, FRAT2, FRMD4B, FRY, FSTL3, FTCDNL1, FTH1, FUT8, FXN, FXYD2, FZD3, GAB1, GAB3, GAL3ST4, GALC, GALNT3, GAMT, GANAB, GAREM2, GASK1A, GASK1B, GCM1, GCNT4, GCSAM, GDF10, GDF11, GEMIN4, GFRA2, GGT7, GIMAP1, GIMAP5, GIPC3, GIPR, GIT2, GLIPR1, GLIPR1L1, GLIPR2, GLP1R, GLT1D1, GNA11, GNA12, GNAI1, GNAI3, GNAQ, GNL1, GNPDA1, GNS, GOLGA6L7, GOLGA7B, GP5, GPA33, GPAT3, GPATCH4, GPC2, GPC3, GPR141, GPR146, GPR20, GPR27, GPR52, GPR55, GPRASP1, GPRASP2, GPRC5B, GPX7, GRAMD1C, GRAMD2B, GREM2, GRID2IP, GRIK5, GSAP, GSK3B, GSPT2, GTSF1L, GVQW3, GYG1, H3-3A, H3-3B, HACL2, HAL, HAPLN3, HAPSTR1, HAVCR1, HCAR1, HCAR2, HCAR3, HCK, HDAC9, HDGFL3, HDHD3, HEG1, HEMK2, HHEX, HID1, HIPK2, HIPK3, HLF, HLX, HMGA1, HOMEZ, HOXB2, HOXB3, HOXB4, HPGD, HS3ST3B1, HSF4, HSF5, HSPA1B, HSPA6, HSPB1, HSPBP1, HSPG2, HYKK, ICOS, ID2, ID3, IFI30, IFNG, IFNGR2, IFNK, IFT140, IGFBP3, IGFBP4, IGFL4, IGSF22, IGSF8, IKZF2, IL13RA1, IL15, IL1B, IL1R1, IL1R2, IL1RAP, IL1RN, IL21R, IL27RA, IL2RA, IL6ST, IL7R, IMP4, IMPA2, IMPDH1, IMPDH2, INF2, INSC, IQGAP1, IRS1, ISL2, ISYNA1, ITGA1, ITGA6, ITGAX, ITM2C, IZUMO1, JAM3, JAML, JPT2, KANK1, KAT2A, KBTBD2, KCNC4, KCNG1, KCNH2, KCNH3, KCNH8, KCNJ15, KCNJ2, KCNJ9, KCNN3, KCNQ5, KCNRG, KCTD19, KDM1A, KDM1B, KHDRBS2, KHK, KIAA0319, KIAA1549, KIAA1958, KIF13A, KIF1B, KIR3DL2, KLF6, KLHDC7B, KLHL13, KLHL2, KLHL3, KLHL34, KMT2C, KRABD2, KREMEN1, KRT2, KRT72, KRT73, KY, L3MBTL4, LAPTM4B, LAS1L, LAYN, LBH, LCK, LCP1, LDB3, LDLRAP1, LEF1, LEPROTL1, LGALS3BP, LGMN, LIG1, LILRB3, LITAF, LIX1, LMO2, LMO7, LONRF1, LPCAT2, LPGAT1, LRG1, LRP5, LRP6, LRRC17, LRRC2, LRRC20, LRRC4, LRRC8D, LRRK2, LRRN3, LSM11, LST1, LTA4H, LTBP3, LURAP1, LY9, LYN, LYPD3, LYRM4, LYST, LZTS1, LZTS2, LZTS3, MACF1, MAGEE1, MAL, MAML2, MAN1C1, MANBA, MAP1LC3B2, MAP3K19, MAP3K2, MAP3K5, MAP3K7CL, MAP3K8, MAPK11, MAPK14, MARS2, MAST4, MB21D2, MBP, MCOLN2, MCOLN3, MCTP2, MCUR1, MDM2, MECR, MED9, MEF2C, MEFV, MEGF9, MEN1, MEST, METAP1D, METTL24, METTL26, METTL27, MFGE8, MFHAS1, MFSD6, MGAM2, MLLT3, MLXIP, MMAB, MME, MMP11, MMP25, MNDA, MOCS1, MPP2, MPPE1, MPZL3, MRPL49, MRPS12, MRPS25, MRPS26, MRTFB, MSL1, MSRB1, MT1F, MT1X, MTA3, MTARC1, MTARC2, MTMR3, MTRFR, MTSS2, MTUS1, MXD1, MXRA8, MYC, MYEOV, MYO1F, MYO5A, MYO5C, MYO6, MYT1L, N4BP3, NACC2, NARF, NAXE, NBEA, NBPF1, NCF2, NCF4, NCOA2, NDEL1, NDFIP1, NDFIP2, NDRG2, NDUFA13, NECAB2, NECAB3, NEDD9, NEFL, NEIL1, NEIL2, NEK6, NELL2, NEMP2, NENF, NEURL2, NFIL3, NHERF2, NIBAN1, NIPAL3, NIPSNAP3B, NLE1, NLGN2, NLRC4, NLRP2, NME2, NME8, NMNAT3, NMT2, NOB1, NOG, NOL6, NOL9, NOS3, NOSIP, NOTCH2, NOVA1, NPAS2, NR1D1, NR6A1, NRBF2, NRBP2, NRCAM, NREP, NSD3, NSMCE1, NSMF, NT5E, NTN4, NTNG2, NTSR1, NUCB2, NUDT10, NUGGC, NYNRIN, OBSCN, OCIAD2, OGFRL1, OR10AD1, OR52K1, OR52K2, OSBPL11, OSMR, OSTF1, OTUD7A, OTX1, OXNAD1, OXT, P2RX6, P2RY13, P3H4, P4HA2, PAICS, PAK1, PAK2, PANK2, PANX2, PAPLN, PAQR8, PARD3, PATL2, PBX3, PC, PCDHGA9, PCDHGB2, PCDHGB3, PCDHGB7, PCED1B, PCNX1, PCSK4, PCSK5, PCYOX1L, PCYT1A, PDCD11, PDE6B, PDE9A, PDGFRB, PDIA4, PDIA5, PDK2, PDK3, PDLIM7, PEDS1, PELI1, PELI2, PES1, PFAS, PFKFB4, PGLYRP1, PHF21A, PHGDH, PHLDA1, PHLDB1, PHLDB2, PHTF1, PICALM, PIGM, PIGO, PIGW, PIGX, PIK3AP1, PIK3C2B, PIK3CG, PITPNA, PITPNC1, PITPNM2, PKD2L2, PKIA, PKP4, PLAC8, PLAG1, PLBD1, PLCG1, PLCL1, PLCXD2, PLEK, PLEKHG2, PLEKHG4, PLEKHG5, PLEKHO2, PLIN5, PLLP, PLS1, PLVAP, PLXDC1, PLXDC2, PLXNA1, PLXNA4, PLXNB1, PLXNC1, PMEL, PNPO, PODXL2, POF1B, POLR1C, POLR1E, POLR3D, POLR3H, POMC, POMGNT1, POMGNT2, PPARGC1A, PPFIBP1, PPFIBP2, PPP1R13L, PPP1R3B, PPP3CA, PPT2, PRAG1, PRAM1, PRDM1, PRDM8, PRELID1, PRKAR1A, PRKAR1B, PRKCA, PROK2, PRORP, PRPH2, PRR15L, PRR3, PRR5L, PRRG4, PRRT1, PRRT2, PRRT3, PRXL2A, PRXL2B, PSAT1, PSMB5, PSMG4, PSTPIP1, PTBP3, PTCD2, PTCH1, PTCH2, PTGDR, PTGFRN, PTGIR, PTGS2, PTK7, PTPDC1, PTPN13, PTPRE, PTPRJ, PTPRM, PUS1, PXDN, PXYLP1, PYCR1, PYGB, PYGL, PYHIN1, PZP, QKI, QPCT, RAB27A, RAB31, RAB34, RAC1, RACK1, RAI1, RALB, RALGPS1, RAP1GAP2, RAPGEF2, RASGRP1, RASL10B, RASSF2, RASSF3, RBFOX2, RBM20, RBMS3, RBPJ, RC3H1, RCAN3, RCBTB2, RCOR1, REEP6, REG4, REL, RELT, REPIN1, REPS2, RETREG1, RGCC, RHOQ, RHOXF2, RHPN1, RIC3, RIMS3, RING1, RMND5B, RNASEL, RNF130, RNF135, RNF144A, RNF144B, RNF149, RNF157, RNF19B, RNF212, RNF24, ROBO3, RP2, RPAP1, RPGRIP1, RPL22, RPL23A, RPL3L, RPN2, RPS2, RPS4X, RPS6KA2, RPS6KA5, RPUSD2, RRAGD, RRP9, RTKN, RTL10, RTL5, RTN3, RTN4R, RUNX2, RUSF1, S100A11, S100A4, S100A9, S100B, S1PR1, SAE1, SALL2, SAMD1, SAMD10, SAMD13, SARDH, SATB1, SBF2, SBNO2, SCARF1, SCD, SCML1, SCN1B, SCN8A, SCRG1, SCRT2, SDCBP, SDHAF3, SDK1, SDK2, SEC14L2, SECTM1, SELENON, SEMA4A, SEMA4C, SEMA4F, SEMA5A, SEMA6C, SEPHS1, SEPTIN1, SEPTIN6, SERPINA1, SERPINE2, SERPINF1, SERPINH1, SFN, SFXN2, SGCD, SH2D3A, SH3BP5, SH3PXD2B, SH3RF3, SHC2, SHF, SHISA2, SHISA4, SHISAL2A, SIAE, SIAH3, SIGLEC9, SIGMAR1, SIPA1L1, SIRPA, SIRPB2, SIRPD, SIRPG, SIRT4, SKP1, SLAMF1, SLC11A1, SLC15A4, SLC16A1, SLC16A10, SLC16A11, SLC16A2, SLC22A15, SLC22A23, SLC22A4, SLC25A15, SLC25A23, SLC27A5, SLC29A2, SLC35G1, SLC35G3, SLC38A11, SLC39A14, SLC41A1, SLC41A3, SLC4A4, SLC5A10, SLC5A6, SLC5A9, SLC6A19, SLC6A6, SLC6A9, SLC71A1, SLC71A2, SLC7A3, SLC7A6, SLC8A1, SLC9A5, SLC9D1, SLCO3A1, SLCO4A1, SLCO4C1, SMARCA1, SMCHD1, SMIM10L2A, SMPD1, SMYD2, SNAP23, SNPH, SNRPD3, SNTB2, SNTG2, SNX10, SNX9, SOD2, SORBS3, SORCS3, SORT1, SOWAHD, SOX12, SOX4, SOX8, SP140, SPATA25, SPATA32, SPDYE3, SPEG, SPG11, SPG21, SPI1, SPIN2B, SPMIP4, SPOCK2, SPPL2B, SPRY1, SPSB1, SPTBN1, SRGAP3, SRGN, SSBP3, SSC4D, SSPN, ST3GAL6, ST6GAL1, ST8SIA4, STAP2, STARD9, STING1, STK32B, STMN1, STMN3, STOX1, STX1B, STX3, STX7, SULT1B1, SUSD3, SUSD4, SV2A, SYK, SYNE2, SYNGAP1, SYNJ2, SYT11, SYT9, TACC1, TAMALIN, TANK, TAOK1, TBC1D1, TBC1D30, TBC1D5, TBC1D8B, TBXA2R, TBXAS1, TCEA3, TCF7, TCF7L2, TCIRG1, TDRD1, TDRD7, TECPR2, TECR, TENM1, TESPA1, TET1, TET2, TEX2, TFEB, TG, TGFA, TGFB1I1, THBD, THEM6, THRA, TIMM44, TLCD3A, TLE2, TLE5, TLR1, TLR2, TLR3, TLR6, TLR8, TM6SF1, TMCC3, TMED3, TMEM121B, TMEM132D, TMEM132E, TMEM140, TMEM154, TMEM165, TMEM177, TMEM178B, TMEM204, TMEM25, TMEM37, TMEM42, TMEM86A, TMEM97, TMIE, TMIGD2, TMOD2, TMOD3, TMTC2, TMX4, TNF, TNFAIP6, TNFRSF9, TNFSF13B, TNFSF14, TNRC6C, TOP1MT, TOR1AIP2, TOX2, TP53INP1, TPCN1, TPM2, TPRG1, TRABD2A, TRAF3IP2, TRAFD1, TRIB2, TRIM2, TRIM32, TRIM36, TRIM38, TRIM61, TRIM69, TRMT61A, TRO, TRUB2, TSEN34, TSHZ2, TSHZ3, TSPAN18, TSPAN4, TSPAN6, TTC24, TTC28, TTC39B, TTC9, TUSC3, TUT1, TWNK, TXK, TXNRD1, TXNRD3, TYROBP, TYSND1, UACA, UBASH3A, UBIAD1, UBTD1, UBTF, UBXN2B, UGT8, UHRF1, UNC5A, UQCC2, UQCC5, URB1, URB2, USE1, USP10, USP20, USP27X, USP3, USP30, USP32, USP44, USP51, UTP25, UXS1, VAMP3, VANGL2, VASP, VAV3, VEGFB, VIPR1, VMP1, VNN1, VNN2, VSIG4, VTI1A, WDFY2, WDFY3, WFS1, WIPF1, WLS, WNK3, WNT1, WNT10B, WNT7A, WWC3, XIAP, XPO6, XYLB, YIPF1, ZBED3, ZBTB34, ZBTB4, ZC3H12C, ZC3H8, ZCWPW1, ZDHHC18, ZDHHC9, ZEB2, ZFP3, ZFP69B, ZHX3, ZNF106, ZNF157, ZNF19, ZNF208, ZNF232, ZNF239, ZNF3, ZNF343, ZNF382, ZNF391, ZNF414, ZNF415, ZNF439, ZNF442, ZNF462, ZNF473, ZNF491, ZNF496, ZNF497, ZNF500, ZNF512B, ZNF516, ZNF518B, ZNF526, ZNF550, ZNF557, ZNF599, ZNF606, ZNF609, ZNF629, ZNF652, ZNF662, ZNF665, ZNF667, ZNF69, ZNF704, ZNF74, ZNF746, ZNF747, ZNF75A, ZNF771, ZNF785, ZNF792, ZNF8, ZNF827, ZNF853, ZNRF1, ZSWIM5

Column: jciinsight-8-167744-s107.xlsx-Table_S12_Blood_DEG-gene_name
Caption: Supplemental tables 1-26
Genes (1428): AAAS, AAR2, ABHD12B, ABHD14B, ABI2, ABLIM1, ABTB3, ACADS, ACHE, ACKR3, ACOX1, ACP3, ACP4, ACSL1, ACTL10, ACVR2B, ADA, ADAM11, ADAM23, ADAM28, ADAMTS1, ADAMTS10, ADAMTSL2, ADAT2, ADD2, ADGRA3, ADGRE2, ADGRF3, ADM, ADRB2, AEBP1, AFAP1L1, AFDN, AFF1, AGAP1, AGBL5, AGMAT, AGO4, AGRN, AJAP1, AJUBA, AK5, AKAP1, AKIP1, AKIRIN2, AKR1B1, ALDH5A1, ALDH7A1, ALDOC, ALG1, ALG3, ALOX15B, ALPK1, ALPL, ALS2CL, AMIGO1, AMIGO2, AMN, ANGEL1, ANKHD1, ANKRD13A, ANKRD22, ANKRD55, ANKS3, ANKS6, ANP32B, ANTXR2, ANXA2R, AP1G1, APAF1, APBA2, APBB1, APCDD1, APOBEC3H, APOL2, AQP9, AR, ARHGAP19, ARHGAP21, ARHGAP24, ARHGAP25, ARHGAP26, ARHGAP32, ARHGEF4, ARID3A, ARL10, ARL11, ARL2, ARMC9, ARMCX1, ARMCX2, ARMH1, ARPC2, ARPC5, ASAP3, ASCL5, ASIC1, ATF6, ATG16L2, ATG9B, ATIC, ATN1, ATP10A, ATP1A1, ATP5MC1, ATP6V0E2, ATP6V1A, ATP6V1B2, ATP6V1E2, ATP8A2, ATXN1, AXIN2, B3GALT2, B3GNT5, B3GNT9, B4GALT5, B4GAT1, BACH1, BACH2, BAG3, BASP1, BCAS1, BCAS4, BCAT2, BCCIP, BCL10, BCL11B, BCL3, BCL7A, BCL9, BCL9L, BCS1L, BEX3, BEX4, BHLHE40, BICD2, BID, BIVM, BMERB1, BMP1, BOLL, BRWD3, BST1, BTNL8, BZW2, C16orf89, C19orf38, C1QTNF6, C1QTNF7, C20orf204, C22orf15, C3orf52, C5AR1, C5AR2, C9orf50, CA11, CA4, CA6, CACHD1, CACNA1C, CACNA1E, CACNA1H, CACUL1, CAMK4, CAMKK2, CAMSAP2, CAND2, CAPN5, CAPS2, CARD6, CARMIL1, CARMIL2, CARNS1, CATSPERT, CBR1, CBX2, CC2D2A, CC2D2B, CCDC106, CCDC127, CCDC136, CCN3, CCNI2, CCR7, CCR9, CCSER1, CCT3, CD248, CD27, CD274, CD28, CD3E, CD3G, CD40LG, CD5, CD58, CD6, CD7, CD70, CD8A, CD8B, CD8B2, CDC42BPG, CDH2, CDH24, CDHR1, CDHR3, CDK14, CDK18, CDK19, CDK2, CDK20, CDON, CEACAM3, CEBPB, CELF2, CELSR2, CELSR3, CENPV, CEP19, CEP41, CEP43, CEP72, CERS6, CFAP20, CFAP46, CFAP58, CFH, CHI3L2, CHMP7, CHN1, CHN2, CHRNB1, CHST14, CIAPIN1, CKLF, CLDN7, CLDN9, CLEC1A, CLEC4E, CLEC4G, CLEC7A, CLIC1, CLIP3, CLNK, CMTM1, CMTM2, CMTM6, CMTM7, CMTM8, CNEP1R1, CNKSR2, CNN3, CNPY2, CNPY4, CNR1, CNRIP1, COL6A1, COL6A2, COL6A3, CPAMD8, CPD, CPEB2, CPED1, CPQ, CR2, CREB5, CRELD1, CRISPLD2, CRK, CRMP1, CRTAM, CRTC3, CRY2, CRYBG1, CRYGN, CSDC2, CSNK1E, CST7, CTBP2, CTPS1, CTPS2, CTSC, CTSS, CXCL1, CXCL16, CXCL8, CXCR1, CXCR2, CXorf38, CYB5R2, CYB5R4, CYP26C1, CYP2J2, CYP4F2, CYRIA, CYRIB, CYSTM1, CYTH4, DAAM2, DAB1, DAGLA, DAPP1, DBH, DBN1, DBNDD1, DBP, DCHS1, DCTD, DDI1, DDR1, DDX31, DDX51, DDX56, DEAF1, DENND10, DENND2D, DENND3, DEPDC7, DGAT2, DHCR7, DHRS3, DHRS7, DHX30, DIRAS1, DKK3, DLL1, DMXL2, DNAH17, DNAH6, DNAI3, DNAJA4, DNAJB1, DNAJC16, DNAJC18, DNMT3A, DNPH1, DNTT, DOCK5, DOCK8, DOCK9, DOK3, DOLPP1, DPPA4, DPYD, DRC11, DSCAML1, DSE, DSEL, DTNB, DTX1, DTX3, DUSP2, DYRK2, DYSF, EARS2, ECRG4, EDAR, EEF1A2, EEF1AKMT4, EEF2KMT, EEIG1, EFCAB11, EFCC1, EFHD1, EFHD2, EFNA1, EFNB1, EFR3B, EGLN1, EGR1, EIF2B3, EIF4E3, EIF4G3, ELFN2, ELOVL5, EMC1, EME1, EML6, ENG, ENPP2, ENTPD1, ENTPD2, ENTPD6, ENTREP2, EPB41L2, EPHA1, EPHA4, EPHB1, EPHB3, EPHB6, EPHX2, EPPK1, EPS15, ERBB3, ETS1, EVC, EVC2, EVI5, EVL, EVPL, EXOSC2, EXTL1, F5, FAAH, FAHD2A, FAM117B, FAM171A1, FAM171A2, FAM177B, FAM178B, FAM20A, FAM3A, FAM89A, FBLN2, FBLN7, FBXL13, FBXL5, FBXO25, FCAR, FCGBP, FCGR1A, FCGR2A, FCGR3A, FCGR3B, FCMR, FFAR2, FGD4, FGFR1, FHAD1, FHIP2A, FHIT, FHL1, FITM2, FKBP4, FLNB, FMNL3, FNDC3B, FNIP1, FOXO1, FOXO3B, FPR1, FPR2, FRAT2, FRMD4B, FRY, FSTL3, FTCDNL1, FTH1, FUT8, FXN, FXYD2, FZD3, GAB1, GAB3, GAL3ST4, GALC, GALNT3, GAMT, GANAB, GAREM2, GASK1A, GASK1B, GCM1, GCNT4, GCSAM, GDF10, GDF11, GEMIN4, GFRA2, GGT7, GIMAP1, GIMAP5, GIPC3, GIPR, GIT2, GLIPR1, GLIPR1L1, GLIPR2, GLP1R, GLT1D1, GNA11, GNA12, GNAI1, GNAI3, GNAQ, GNL1, GNPDA1, GNS, GOLGA6L7, GOLGA7B, GP5, GPA33, GPAT3, GPATCH4, GPC2, GPC3, GPR141, GPR146, GPR20, GPR27, GPR52, GPR55, GPRASP1, GPRASP2, GPRC5B, GPX7, GRAMD1C, GRAMD2B, GREM2, GRID2IP, GRIK5, GSAP, GSK3B, GSPT2, GTSF1L, GVQW3, GYG1, H3-3A, H3-3B, HACL2, HAL, HAPLN3, HAPSTR1, HAVCR1, HCAR1, HCAR2, HCAR3, HCK, HDAC9, HDGFL3, HDHD3, HEG1, HEMK2, HHEX, HID1, HIPK2, HIPK3, HLF, HLX, HMGA1, HOMEZ, HOXB2, HOXB3, HOXB4, HPGD, HS3ST3B1, HSF4, HSF5, HSPA1B, HSPA6, HSPB1, HSPBP1, HSPG2, HYKK, ICOS, ID2, ID3, IFI30, IFNG, IFNGR2, IFNK, IFT140, IGFBP3, IGFBP4, IGFL4, IGSF22, IGSF8, IKZF2, IL13RA1, IL15, IL1B, IL1R1, IL1R2, IL1RAP, IL1RN, IL21R, IL27RA, IL2RA, IL6ST, IL7R, IMP4, IMPA2, IMPDH1, IMPDH2, INF2, INSC, IQGAP1, IRS1, ISL2, ISYNA1, ITGA1, ITGA6, ITGAX, ITM2C, IZUMO1, JAM3, JAML, JPT2, KANK1, KAT2A, KBTBD2, KCNC4, KCNG1, KCNH2, KCNH3, KCNH8, KCNJ15, KCNJ2, KCNJ9, KCNN3, KCNQ5, KCNRG, KCTD19, KDM1A, KDM1B, KHDRBS2, KHK, KIAA0319, KIAA1549, KIAA1958, KIF13A, KIF1B, KIR3DL2, KLF6, KLHDC7B, KLHL13, KLHL2, KLHL3, KLHL34, KMT2C, KRABD2, KREMEN1, KRT2, KRT72, KRT73, KY, L3MBTL4, LAPTM4B, LAS1L, LAYN, LBH, LCK, LCP1, LDB3, LDLRAP1, LEF1, LEPROTL1, LGALS3BP, LGMN, LIG1, LILRB3, LITAF, LIX1, LMO2, LMO7, LONRF1, LPCAT2, LPGAT1, LRG1, LRP5, LRP6, LRRC17, LRRC2, LRRC20, LRRC4, LRRC8D, LRRK2, LRRN3, LSM11, LST1, LTA4H, LTBP3, LURAP1, LY9, LYN, LYPD3, LYRM4, LYST, LZTS1, LZTS2, LZTS3, MACF1, MAGEE1, MAL, MAML2, MAN1C1, MANBA, MAP1LC3B2, MAP3K19, MAP3K2, MAP3K5, MAP3K7CL, MAP3K8, MAPK11, MAPK14, MARS2, MAST4, MB21D2, MBP, MCOLN2, MCOLN3, MCTP2, MCUR1, MDM2, MECR, MED9, MEF2C, MEFV, MEGF9, MEN1, MEST, METAP1D, METTL24, METTL26, METTL27, MFGE8, MFHAS1, MFSD6, MGAM2, MLLT3, MLXIP, MMAB, MME, MMP11, MMP25, MNDA, MOCS1, MPP2, MPPE1, MPZL3, MRPL49, MRPS12, MRPS25, MRPS26, MRTFB, MSL1, MSRB1, MT1F, MT1X, MTA3, MTMR3, MTRFR, MTSS2, MTUS1, MXD1, MXRA8, MYC, MYEOV, MYO1F, MYO5A, MYO5C, MYO6, MYT1L, N4BP3, NACC2, NARF, NAXE, NBEA, NBPF1, NCF2, NCF4, NCOA2, NCOR2, NDEL1, NDFIP1, NDFIP2, NDRG2, NDUFA13, NECAB2, NECAB3, NEDD9, NEFL, NEIL1, NEIL2, NEK6, NELL2, NEMP2, NENF, NEURL2, NFIL3, NHERF2, NIBAN1, NIPAL3, NIPSNAP3B, NLE1, NLGN2, NLRC4, NLRP2, NME2, NME8, NMNAT3, NMT2, NOB1, NOG, NOL6, NOL9, NOS3, NOSIP, NOTCH2, NOVA1, NPAS2, NR1D1, NR6A1, NRBF2, NRBP2, NRCAM, NREP, NSD3, NSMCE1, NSMF, NT5E, NTN4, NTNG2, NTSR1, NUCB2, NUDT10, NUGGC, NUMB, NYNRIN, OBSCN, OCIAD2, OGFRL1, OLFM2, OR10AD1, OR52K1, OR52K2, OSBPL11, OSMR, OSTF1, OTUD7A, OTX1, OXNAD1, OXT, P2RX6, P2RY13, P3H4, P4HA2, PAICS, PAK1, PAK2, PANK2, PANX2, PAPLN, PAQR8, PARD3, PATL2, PBX3, PC, PCDHGA9, PCDHGB2, PCDHGB3, PCDHGB7, PCED1B, PCNX1, PCSK4, PCSK5, PCYOX1L, PCYT1A, PDCD11, PDE6B, PDE9A, PDGFRB, PDIA4, PDIA5, PDK2, PDK3, PDLIM7, PEDS1, PELI1, PELI2, PES1, PFAS, PFKFB4, PGLYRP1, PHF21A, PHGDH, PHLDA1, PHLDB1, PHLDB2, PHTF1, PICALM, PIGM, PIGO, PIGW, PIGX, PIK3AP1, PIK3C2B, PIK3CG, PITPNA, PITPNC1, PITPNM2, PKD2L2, PKIA, PKP4, PLAC8, PLAG1, PLBD1, PLCG1, PLCG2, PLCL1, PLCXD2, PLEK, PLEKHG2, PLEKHG4, PLEKHG5, PLEKHO2, PLIN5, PLLP, PLS1, PLVAP, PLXDC1, PLXDC2, PLXNA1, PLXNA4, PLXNB1, PLXNC1, PMEL, PNPO, PODXL2, POF1B, POLR1C, POLR1E, POLR3D, POLR3H, POMC, POMGNT1, POMGNT2, PPARGC1A, PPFIBP1, PPFIBP2, PPP1R13L, PPP1R3B, PPP3CA, PPT2, PRAG1, PRAM1, PRDM1, PRDM8, PRELID1, PRKAR1A, PRKAR1B, PRKCA, PROK2, PRORP, PRPH2, PRR15L, PRR3, PRR5L, PRRG4, PRRT1, PRRT2, PRRT3, PRXL2A, PRXL2B, PSAT1, PSMB5, PSMG4, PSTPIP1, PTBP3, PTCD2, PTCH1, PTCH2, PTGDR, PTGFRN, PTGIR, PTGS2, PTK7, PTPDC1, PTPN13, PTPRE, PTPRJ, PTPRM, PUS1, PXDN, PXYLP1, PYCR1, PYGB, PYGL, PYHIN1, PZP, QKI, QPCT, RAB27A, RAB31, RAB34, RAC1, RACK1, RAI1, RALB, RALGPS1, RAP1GAP2, RAPGEF2, RASGRP1, RASL10B, RASSF2, RASSF3, RBFOX2, RBM20, RBMS3, RBPJ, RC3H1, RCAN3, RCBTB2, RCOR1, REEP6, REG4, REL, RELT, REPIN1, REPS2, RETREG1, RGCC, RHOQ, RHOXF2, RHPN1, RIC3, RIMS3, RING1, RMND5B, RNASEL, RNF130, RNF135, RNF144A, RNF144B, RNF149, RNF157, RNF19B, RNF212, RNF24, ROBO3, RP2, RPAP1, RPGRIP1, RPL22, RPL23A, RPL3L, RPN2, RPS2, RPS4X, RPS6KA2, RPS6KA5, RPUSD2, RRAGD, RRP9, RTKN, RTL10, RTL5, RTN3, RTN4R, RUNX2, RUSF1, S100A11, S100A4, S100A9, S100B, S1PR1, SAE1, SALL2, SAMD1, SAMD10, SAMD13, SARDH, SATB1, SBF2, SBNO2, SCARF1, SCD, SCML1, SCN1B, SCN8A, SCRG1, SCRT2, SDCBP, SDHAF3, SDK1, SDK2, SEC14L2, SECTM1, SELENON, SEMA4A, SEMA4C, SEMA4F, SEMA5A, SEMA6C, SEPHS1, SERPINA1, SERPINE2, SERPINF1, SERPINH1, SFN, SFXN2, SGCD, SH2D3A, SH3BP5, SH3PXD2B, SH3RF3, SHC2, SHF, SHISA2, SHISA4, SHISAL2A, SIAE, SIAH3, SIGLEC9, SIGMAR1, SIPA1L1, SIRPA, SIRPB2, SIRPD, SIRPG, SIRT4, SKP1, SLAMF1, SLC11A1, SLC15A4, SLC16A1, SLC16A10, SLC16A11, SLC16A2, SLC22A15, SLC22A23, SLC22A4, SLC25A15, SLC25A23, SLC27A5, SLC29A2, SLC35G1, SLC35G3, SLC38A11, SLC39A14, SLC41A1, SLC41A3, SLC4A4, SLC5A10, SLC5A6, SLC5A9, SLC6A19, SLC6A6, SLC6A9, SLC71A1, SLC71A2, SLC7A3, SLC7A6, SLC8A1, SLC9A5, SLC9D1, SLCO3A1, SLCO4A1, SLCO4C1, SMARCA1, SMCHD1, SMIM10L2A, SMPD1, SMYD2, SNAP23, SNPH, SNRPD3, SNTB2, SNTG2, SNX10, SNX9, SOD2, SORBS3, SORCS3, SORT1, SOWAHD, SOX12, SOX4, SOX8, SP140, SPATA25, SPATA32, SPDYE3, SPEG, SPG11, SPG21, SPI1, SPIN2B, SPMIP4, SPOCK2, SPPL2B, SPRY1, SPSB1, SPTBN1, SRGAP3, SRGN, SSBP3, SSC4D, SSPN, ST3GAL6, ST6GAL1, ST8SIA4, STAP2, STARD9, STING1, STK32B, STMN1, STMN3, STOX1, STX1B, STX3, STX7, SULT1B1, SUSD3, SUSD4, SV2A, SYK, SYNE2, SYNGAP1, SYNJ2, SYT11, SYT9, TACC1, TAMALIN, TANK, TAOK1, TBC1D1, TBC1D30, TBC1D5, TBC1D8B, TBXA2R, TBXAS1, TCEA3, TCF7, TCF7L2, TCIRG1, TDRD1, TDRD7, TECPR2, TECR, TENM1, TESPA1, TET1, TET2, TEX2, TFEB, TG, TGFA, TGFB1I1, THBD, THEM6, THRA, TIMM44, TLCD3A, TLE2, TLE5, TLR1, TLR2, TLR3, TLR6, TLR8, TM6SF1, TMCC3, TMED3, TMEM121B, TMEM132D, TMEM132E, TMEM140, TMEM154, TMEM165, TMEM177, TMEM178B, TMEM204, TMEM25, TMEM37, TMEM42, TMEM86A, TMEM97, TMIE, TMIGD2, TMOD2, TMOD3, TMTC2, TMX4, TNF, TNFAIP6, TNFRSF9, TNFSF13B, TNFSF14, TNRC6C, TOP1MT, TOR1AIP2, TOX2, TP53INP1, TPCN1, TPM2, TPRG1, TRABD2A, TRAF3IP2, TRAFD1, TRIB2, TRIM2, TRIM32, TRIM36, TRIM38, TRIM61, TRIM69, TRMT61A, TRO, TRUB2, TSEN34, TSHZ2, TSHZ3, TSPAN18, TSPAN4, TSPAN6, TTC24, TTC28, TTC39B, TTC9, TUSC3, TUT1, TWNK, TXK, TXNRD1, TXNRD3, TYROBP, TYSND1, UACA, UBASH3A, UBIAD1, UBTD1, UBTF, UBXN2B, UGT8, UHRF1, UNC5A, UQCC2, UQCC5, URB1, URB2, USE1, USP10, USP20, USP27X, USP3, USP30, USP32, USP44, USP51, UTP25, UXS1, VAMP3, VANGL2, VASP, VAV3, VEGFB, VIPR1, VMP1, VNN1, VNN2, VSIG4, VTI1A, WDFY2, WDFY3, WFS1, WIPF1, WLS, WNK3, WNT1, WNT10B, WNT7A, WWC3, XIAP, XPO6, XYLB, YIPF1, ZBED3, ZBTB34, ZBTB4, ZC3H12C, ZC3H8, ZCWPW1, ZDHHC18, ZDHHC9, ZEB2, ZFP3, ZFP69B, ZHX3, ZNF106, ZNF157, ZNF19, ZNF208, ZNF232, ZNF239, ZNF3, ZNF343, ZNF382, ZNF391, ZNF414, ZNF415, ZNF439, ZNF442, ZNF462, ZNF473, ZNF491, ZNF496, ZNF497, ZNF500, ZNF512B, ZNF516, ZNF518B, ZNF526, ZNF550, ZNF557, ZNF599, ZNF606, ZNF609, ZNF629, ZNF652, ZNF662, ZNF665, ZNF667, ZNF69, ZNF704, ZNF74, ZNF746, ZNF747, ZNF75A, ZNF771, ZNF785, ZNF792, ZNF8, ZNF827, ZNF853, ZNRF1, ZSWIM5
